Paper: PMC5460106
Source: Rummagene, which extracts columns of genes from supplementary tables. Genes are given as human symbols even where the study used another organism, and not in the table's order.

Column: 41598_2017_Article_2761.nxml--Genes
Caption: larger dataset as required by the ARACNe algorithm (breast cancer NACT dataset, Supplementary Table S**1**)  bCSC specific Transcription Factors and Master RegulatorIKZF3SCML4SP140ZNF831BNC2HOXA5PRRX1SNAI2TBX5TWIST1ID4
Genes (11): ZNF831, TBX5, SP140, TWIST1, SNAI2, IKZF3, ID4, SCML4, BNC2, PRRX1, HOXA5
